Source: Rummagene, which extracts columns of genes from supplementary tables. Genes are given as human symbols even where the study used another organism, and not in the table's order.

Genes (7): BDNF, NGF, GDNF, CNTF, IL10, IL6, VEGFA
Column: 10856_2019_Article_6283.nxml--Gene
Caption: each sample. The genes and the related specific primers used are shown in Table **1**  Genes and oligonucleotide primers used in PCR analysisIL-1βIL-6i-NOSTNF-αIL-10β-actinBDNFCNTFGDNFNGFVEGF

Paper: PMC6609591
